Paper: PMC7131892 (part 3 of 222)
Gene lists read by software from the paper's tables and supplementary files (Rummagene). Names were converted to human gene symbols, whatever the organism studied; row order is not kept.

Column: NIHMS1554664-supplement-Sup_DataSet_5.xlsx-GO_ADHD-Unnamed_39
Caption: top of the list by performing an incremental enrichment analysis (Methods, see Supplementary Data 4–**5**)  Supplementary Data 5 Gene ontologies of brain disorder risk genes based on cMAGMA
Genes (128): ABCG1, AQP11, ATP6V1E1, CABP4, CAMK1D, CAMKMT, CDH2, CDH6, CECR2, CHFR, CHMP2A, CHST11, CNTRL, COG2, COL9A1, COMT, COX6B1, CSE1L, CSNK1E, DCHS1, DCLK1, DDRGK1, DHH, DHPS, DHX38, DMRTA2, DMTN, DNM2, DOCK1, EGLN1, EIF2AK1, EPS15, ERBIN, FER, FGF8, FOXA1, FOXF1, FOXP2, FUBP3, GALNT2, GML, GNAI2, GTPBP1, GUCA1B, HAVCR2, HDAC5, HES1, HIF1A, HOOK3, HOXB4, HSP90AA1, ID2, IFIT2, IL2, IMPA2, JUN, KMT2D, LAMC1, LAMTOR3, LEFTY2, LMO2, LSM4, LSM8, MBD2, MMP2, MRPL52, MSTN, MT3, MYO1A, NBAS, NCOA1, NDST2, NR1D1, NUP37, OR56A1, OXT, PCDH9, PGR, PHF21A, PIK3IP1, PIN1, PPARGC1A, PROZ, PSME1, PTK2, PTPN2, RAB10, RAC1, RB1, RFC3, RFX3, RNF170, RPL32, RREB1, RUVBL1, SCN3A, SDHAF3, SHISA9, SLC26A11, SLC6A12, SLC6A9, SMAD6, SMARCB1, SMO, SNRPE, SPCS1, STK33, STXBP3, TAF4, TBC1D20, TERF1, TFCP2L1, TIMM10, TPCN1, TRAP1, TRIM24, TRIM32, TUBB4B, TXNRD3, TYRO3, USP15, VPS11, VPS33A, WASL, WDR48, XKR8, ZMAT3, ZWILCH

Column: NIHMS1554664-supplement-Sup_DataSet_5.xlsx-GO_ADHD-Unnamed_40
Caption: top of the list by performing an incremental enrichment analysis (Methods, see Supplementary Data 4–**5**)  Supplementary Data 5 Gene ontologies of brain disorder risk genes based on cMAGMA
Genes (124): ABL1, ACER1, AHSG, ALDH1A2, ANP32E, ATXN1, AURKA, BACE1, BMPR1B, CARD18, CATSPER4, CDC45, CHL1, CKAP5, CLU, COPB1, CORO1A, CTNNB1, CTSH, CTSV, CUX2, DAG1, DDX54, DHX30, DYRK2, ELMO1, FBXW11, FCER1G, FIGN, GAPDH, GATA4, GNAS, GOLGA2, GPHN, GRK7, HBEGF, HDAC1, HHEX, HSP90AA1, HSPA8, IFNL1, IFT172, IL10, IMPG1, ITPKB, KAT2A, KLF2, LATS1, LHX3, MAPK1, MCF2L, MIS18BP1, MPPE1, MRPL11, MRPL28, MTHFD1, MTIF2, MYL1, NAA35, NECAP1, NEK3, NEK7, NELFB, NKX2-1, NOTCH1, NR1H2, OR5T1, ORC1, ORC3, PATZ1, PCARE, PCDH12, PCSK5, PDGFB, PDPK1, PHACTR4, PNPT1, PRODH2, PSMD14, PTBP2, PTTG1IP, RAB21, RAB36, RAB39A, RAP1A, RBM46, RBPJ, RGR, RPL10A, RPL7, S100A9, SDCBP, SH2B2, SHH, SLC35B4, SLC38A1, SLC5A10, SLC9A9, SMAD4, SMO, SMURF2, SPAG5, SRPK1, STX6, SULT1B1, SUMO1, TBK1, TCTN3, TEP1, TMED10, TRAF5, TRAP1, TRIM13, TRIM24, TSPAN8, TUT7, TYRP1, VIPR1, WFIKKN1, WNT10A, YIPF2, YJU2, YRDC, ZNF593

Column: NIHMS1554664-supplement-Sup_DataSet_5.xlsx-GO_ADHD-Unnamed_41
Caption: top of the list by performing an incremental enrichment analysis (Methods, see Supplementary Data 4–**5**)  Supplementary Data 5 Gene ontologies of brain disorder risk genes based on cMAGMA
Genes (122): ABCA1, ABHD17C, ACTR2, AFDN, AFG3L2, AHCYL1, ARRB2, ATP6V0A2, ATP6V0B, BOLL, CAV3, CBL, CCT2, CDC6, CDKN1C, CEMIP, CENPS, CEP89, COG3, DEF8, DNA2, DNMT3B, ELMO1, ELOF1, EPM2A, ERAL1, EZH1, FGFR1, FNBP4, FZR1, GAL3ST3, GATA4, GCA, GCG, GFER, GFPT2, GNAI1, GNAT1, GOLGB1, GSK3B, HEATR1, HIF1A, HS6ST1, HSP90AB1, HTRA2, IFNA2, IFT25, IL12RB2, INPP5B, INS, IQCF1, KDM2B, KLK8, KMT5A, LAMA4, LAMA5, LSM14A, LSM4, MAP3K7, MAPT, MGAT5B, MMP7, MRPL48, MTA2, MUL1, MYO7B, NAV1, NCK1, NCOA1, NKX2-2, NMT2, OR56A4, PALMD, PCDH17, PCYOX1L, PICALM, PITX3, POLR2D, POU4F1, PPEF2, PPP1R15A, PPP1R16B, PRKAA1, PRKD1, PROX1, RAB13, RAB3A, RAPGEF1, RASAL1, RASL10A, RASSF2, RB1, ROBO1, RPS28, RPS3, RRAS, SATB1, SELENOS, SEPHS1, SFPQ, SIX3, SKIL, SLC16A10, SLC24A2, SLC8A1, SNAI1, SNCA, SPG21, SPTA1, SSNA1, STAM2, STARD3, SUPT5H, TH, TMED7, TRIM28, TRIOBP, TSPAN15, VAV2, WWP1, XIRP2, ZNF205

Column: NIHMS1554664-supplement-Sup_DataSet_5.xlsx-GO_ADHD-Unnamed_42
Caption: top of the list by performing an incremental enrichment analysis (Methods, see Supplementary Data 4–**5**)  Supplementary Data 5 Gene ontologies of brain disorder risk genes based on cMAGMA
Genes (121): AMBRA1, APOE, ATP13A2, ATP6V0C, ATP6V0E1, BABAM1, BBC3, BBS4, BLM, BRCA2, BTBD3, CCDC66, CCNT2, CDC7, CDK8, CEP250, CHST6, CMTM6, CNOT3, COL7A1, CORO1A, CRIPT, CTNNB1, CTR9, DCC, DNAJA1, DNAJB1, DNM1L, DRD1, EBF3, EFEMP1, EMILIN1, ENO1, EPPIN-WFDC6, FBXL12, FEZF2, FGF18, FOXO3, G6PC1, GCM1, GGT1, GNAO1, GNAQ, GOLIM4, GREM1, HELZ2, HEY2, HMGB1, HNRNPC, HNRNPU, HTR2A, IFI6, IFT27, IHO1, INO80C, JDP2, KCNMB3, KDM6B, KIF16B, LMOD1, LPXN, MAPRE3, MEF2D, MEN1, MNS1, MYH4, MYO1H, NAF1, NFATC4, NPFF, NR5A1, NRXN1, NSUN3, NTRK3, NUP210L, OPRD1, PCDHB8, PCSK5, PIK3R3, PLAGL2, PLSCR2, PPIP5K2, PPP1R9B, PRMT7, PSMA7, PTN, RABEPK, RAC1, RASD2, REEP6, RNF112, ROBO2, RTF1, RUVBL2, SBK1, SCN5A, SERPING1, SH3GL2, SHC1, SLC24A3, SLC25A12, SLC34A2, SNAPIN, SNRPA1, SOAT2, SRRM1, SS18L1, TAF5L, TBC1D30, TF, TIMM10B, TIMM29, TNPO1, TRIM28, TRPM2, UCHL5, UPF2, USP34, VMA22, VPS4A, WASF2

Column: NIHMS1554664-supplement-Sup_DataSet_5.xlsx-GO_ADHD-Unnamed_43
Caption: top of the list by performing an incremental enrichment analysis (Methods, see Supplementary Data 4–**5**)  Supplementary Data 5 Gene ontologies of brain disorder risk genes based on cMAGMA
Genes (116): ABCG4, AGAP3, AKT1, ARL8B, BCL2L12, BLOC1S2, BMPR2, BOK, CASP2, CASQ2, CDC20, CDC34, CDC45, CDS1, CPLX2, CPNE3, CTNNB1, DDX18, DEAF1, DNAJA3, DSTYK, DUSP5, EEF2K, EFEMP1, EGF, EGFR, ELOA2, EPC2, EXTL2, F12, F3, FBXL16, FERMT3, FLT1, FST, FURIN, GNAS, GPHRB, GPR21, GRAMD4, GRIN2D, HOXB5, HS6ST3, HSCB, HTR2B, HTT, IFT27, IGSF22, INPP5E, ISL2, ITFG2, JUNB, KIF13A, KIF3C, MAGI2, MAK, MPC2, MRPL14, MSI2, NASP, NCK1, NCOR1, NDNF, NFATC2, NFKB1, NKX2-1, NLK, NPRL2, PCDHB10, PDC, PDS5B, PPP1CC, PRKAA1, PRKCD, PRPF40B, RAB3IP, RAC1, REN, RGS2, RHOT1, RP1L1, RPL6, RRAS2, SELENOS, SIDT2, SIX3, SIX4, SLC1A4, SLC22A4, SLC38A2, SLC9C2, SMARCB1, SMO, SOS1, SPRED2, SRPK2, SRRM1, SRSF12, SS18, SYK, TBX5, TERF1, TF, TIMM10, TP53, TRIM28, TSC1, TTPA, UCHL5, UGGT1, UNC13D, VAV2, WNT2, WNT3, XPOT, YWHAE

Column: NIHMS1554664-supplement-Sup_DataSet_5.xlsx-GO_ADHD-Unnamed_44
Caption: top of the list by performing an incremental enrichment analysis (Methods, see Supplementary Data 4–**5**)  Supplementary Data 5 Gene ontologies of brain disorder risk genes based on cMAGMA
Genes (114): ADGB, ADIPOQ, AKAP9, ALDOA, ALDOB, AP1B1, APCS, ATP13A1, BBS4, BICD1, BLM, BLOC1S1, BTG1, C14orf39, CHMP2B, CLN3, COIL, CPEB4, CPSF6, DCLK1, DDX5, DNM1L, DNMT3A, DNMT3B, DONSON, ECPAS, EDNRB, EIF5, ELL3, EPHA2, FGB, FN1, FOS, FOXN4, FSCN2, FUT2, GMEB2, GNA13, GNRH1, HOXA5, HSP90AB1, HSPD1, IHH, IL7, IMPACT, ITGAV, KAT7, KDM6B, KIF9, LAMTOR1, LAMTOR5, LARP1, LEF1, LGALS1, LGR5, LIN7B, LMF2, LRP4, LRRK2, MACROH2A2, MAP6D1, MAPK3, MAPKAPK5, MBD2, MRPL41, MYO18A, MYO1A, MYOCD, NANOG, NKX2-1, PACSIN3, PAM, PARM1, PCDHB14, PCSK6, PER2, PHF2, PIKFYVE, PLCH2, POU4F3, PPM1M, PPP1R15A, PRKCD, PRPF38B, PTK2B, PTPN22, RAB34, RAC1, RANBP1, RBBP4, RHO, RNF6, RPE65, SART3, SHISA7, SIRT3, SLC1A2, SLC22A5, SLC35D1, SLC9B1, SNRPF, SPCS2, STK39, STMN3, SULT1C3, SUPT4H1, TCF21, TMF1, TRAP1, TRIP11, UST, WASF2, YWHAH, ZFHX3

Column: NIHMS1554664-supplement-Sup_DataSet_5.xlsx-GO_ADHD-Unnamed_45
Caption: top of the list by performing an incremental enrichment analysis (Methods, see Supplementary Data 4–**5**)  Supplementary Data 5 Gene ontologies of brain disorder risk genes based on cMAGMA
Genes (110): ACTL6A, ADAM30, AGRN, AIMP2, AKT1, ANP32B, APOBEC3H, ARHGAP5, ATP5IF1, ATP6V1G1, AURKA, BTBD18, C12orf57, CALM1, CENPW, CPNE6, CRHR1, CSNK1G2, CTCF, CTNND1, DBF4B, DBNL, DLL4, DUSP6, DYNLL1, DYRK1A, EFNA3, ERCC2, ETS1, FBLN1, FER, GAL3ST4, GCN1, GJA1, GNA11, GPR52, IFT140, INPP5K, JAG1, JUN, KLHL32, LAMB1, LARP1, LEF1, LHFPL2, LTV1, LYPLAL1, MALT1, MAPRE3, MAVS, MDK, MEIS2, METAP1, MRPL54, MYH9, MYO5A, NCF1, NKX6-1, NPRL2, NR2C1, NR2E1, NTRK3, OPN4, PCDHB12, PDGFRA, PIK3CA, PIK3CG, PLCB3, PRG4, PRIMPOL, PRPF19, PRPF38A, PSPC1, PTCH1, RAB3GAP1, RAD23B, RFX4, RGS2, SGSH, SH3TC2, SIRT1, SLC17A7, SLC25A38, SLC9B2, SMAD4, SMARCB1, SORL1, STX17, STYXL1, SUSD2, SYK, TBR1, TCF12, TCIRG1, TIMP4, TNFAIP3, TNKS, TP53, TPM4, TRAPPC6B, TSC2, TTBK2, TXNL4B, U2AF1, UBE2M, USP15, VEGFC, VMA12, VPS53, YY1AP1

Column: NIHMS1554664-supplement-Sup_DataSet_5.xlsx-GO_ADHD-Unnamed_46
Caption: top of the list by performing an incremental enrichment analysis (Methods, see Supplementary Data 4–**5**)  Supplementary Data 5 Gene ontologies of brain disorder risk genes based on cMAGMA
Genes (109): ABI2, ADCY7, AFDN, ANP32B, ATP6V1B1, BACE2, BARHL2, BHLHE41, BOD1L2, CAMK2D, CAV1, CCNH, CDHR3, CER1, CFAP61, CHMP5, CHTOP, CLTC, CNTF, CPNE7, CSNK1D, CYRIB, DAPK3, DERL1, DIO3, DNAJC5, E2F3, EGR1, ELL3, EP300, EPHA5, FBXO7, FGF9, FOXM1, GABRB1, GATA4, GCG, GNGT2, GPI, GRB7, GRIN2D, H1-7, HAUS8, HCN1, HIP1R, HIRA, HNRNPA1, IDE, IGF2BP1, IL6ST, IPMK, KANSL2, KCNA1, KIT, KNL1, LIMK2, MAP3K20, MAPK14, MAPK15, MAVS, MRPL30, MYL5, NID1, NODAL, NOTCH1, NRDC, OPN5, P2RX7, PBRM1, PIK3R2, PLCG1, PLK4, PLOD3, PNPT1, PRDM16, PTK2, PXN, RAB23, RELA, REM1, RGS4, RPL30, RPLP0, RREB1, SALL1, SCAF8, SENP2, SERPINE2, SH3GLB1, SHISA6, SLC10A1, SLC25A37, SMAD4, SNX14, SNX3, SNX33, SREBF2, SRP54, STAR, SULT1A3, SULT1C4, SYNCRIP, TLX3, TMEM14B, TP53, TRIM28, UCHL3, VAV2, WRN

Column: NIHMS1554664-supplement-Sup_DataSet_5.xlsx-GO_ADHD-Unnamed_47
Caption: top of the list by performing an incremental enrichment analysis (Methods, see Supplementary Data 4–**5**)  Supplementary Data 5 Gene ontologies of brain disorder risk genes based on cMAGMA
Genes (107): ALB, APOC2, APP, ARID5B, ATP2A2, AVP, BBS4, C12orf57, CABP4, CATSPER2, CATSPER4, CCN1, CDH15, CDH23, CDKN1B, CENPO, CERS1, CHMP4B, COL6A1, COX17, CTSG, DGUOK, EDNRA, ENY2, ERBIN, FCER1G, FGD4, GHRL, GRK4, GSK3A, HBEGF, HRK, IL10, INPP1, ITGA5, KIF16B, KLF1, LARGE2, LMO4, LTBP2, LTV1, MAPK1, MAPK3, MAPKAPK2, MAPKAPK5, MCM5, MRAP2, MRPL40, MRPS33, MTA2, MTDH, MUL1, MYBPHL, MYO15A, NCOA5, NES, NFE2L2, NOTCH1, NPY5R, NR2E1, NRXN1, PATZ1, PHB2, PHF14, PIK3CG, PINX1, PKN1, POFUT2, POMGNT2, PRKCE, PRPF4, QSOX1, RAMP3, RASA1, RB1, RELN, RFC4, RIPK3, RPL8, SALL2, SCYL1, SENP1, SENP5, SHH, SKIL, SLC16A7, SNRPB2, SOX9, SRPK2, SSB, SULT1C2, THBS1, THRSP, TOPORS, TOX3, TPX2, TRAF3, TRAF6, TRPC6, TUBB1, TUBG1, TXNL4A, U2AF1L4, UBAP2L, XCL1, XIRP1, ZW10

Column: NIHMS1554664-supplement-Sup_DataSet_5.xlsx-GO_ADHD-Unnamed_48
Caption: top of the list by performing an incremental enrichment analysis (Methods, see Supplementary Data 4–**5**)  Supplementary Data 5 Gene ontologies of brain disorder risk genes based on cMAGMA
Genes (103): AGR2, ANP32D, ARNT, ATP5F1A, ATP6V0E1, AZIN2, BAIAP2, CDK4, CGN, CIDEB, CNOT2, COL8A1, COLQ, COPS5, DCP2, DEDD, DMRT1, DMRTA2, DNASE2, DSG3, DYRK1A, ELAPOR1, EMX1, EP300, EPHA1, FBXW9, FGF2, GATAD2A, GATAD2B, GBX1, GDF9, GFRA3, GOLPH3L, GRIK5, HNRNPK, HPS4, HSP90AB1, IL18BP, ITGA6, JUN, KANSL1L, KEAP1, KLHL42, LARP4, LGMN, LMOD2, LPAR6, MAPKAPK2, MAZ, MC3R, MICU1, MKKS, MMP14, MRPL21, MTG2, MYH4, MYO15A, NCS1, NPHP4, NR3C1, NRG1, PABPC4, PEBP1, PENK, PEX14, PINX1, PPBP, PPP1R1A, PTH, RB1, RDX, RFX4, RNF31, RORB, RPAIN, RPL13A, RRH, SALL1, SCNN1G, SELENOS, SLBP, SLC25A2, SLC32A1, SMC4, SULT1A4, SUOX, SYK, TAF12, TBX15, TBX6, TCF7L2, TECTB, TOP2A, TTL, VAPA, VIL1, VPS36, VRK1, WIPF2, WNT1, ZCRB1, ZNF385A, ZNF830

Column: NIHMS1554664-supplement-Sup_DataSet_5.xlsx-GO_ADHD-Unnamed_49
Caption: top of the list by performing an incremental enrichment analysis (Methods, see Supplementary Data 4–**5**)  Supplementary Data 5 Gene ontologies of brain disorder risk genes based on cMAGMA
Genes (100): ADAMTS18, ANO6, APEX1, ARID5B, ATP1B1, ATP5PF, AURKA, BAHD1, BAIAP2, BORCS5, CAB39, CCDC47, CCDC88A, CCNK, CEBPZ, CEP162, CNIH4, CRX, DCDC2, DESI2, DSC3, E2F7, EEA1, EEF1A2, EGFR, ESR1, ETV5, EXOC8, FBXO44, FCER1A, FOXA1, GDNF, GGA2, GLI3, GNG12, GNPAT, GSK3B, HHEX, IFT52, ING4, INO80E, JAK3, KLF2, MAGOH, MMP24, MRPL42, MYC, MYH7, MYL7, NFS1, NOS3, NOTCH1, NR2E1, NUMA1, OPRL1, PAK1, PARP1, PDE6G, PEF1, PF4, PIP5K1B, POLE2, POLR2D, POU4F1, PRELID3A, PRKCB, PTPN12, RARA, RB1, RBPJ, RFFL, RHOT2, RPGRIP1L, RPL10L, SCN11A, SCN5A, SEPTIN3, SERINC3, SF3B1, SIX3, SKI, SLC36A1, SNRPF, SPPL2A, STC1, SYNJ1, TAF5, TAL1, TGFB2, TGFBI, TNRC6A, TRPC6, UBE2J1, USP22, VASH2, VPS54, WNT5A, WNT9B, XBP1, XXYLT1

Column: NIHMS1554664-supplement-Sup_DataSet_5.xlsx-GO_ADHD-Unnamed_50
Caption: top of the list by performing an incremental enrichment analysis (Methods, see Supplementary Data 4–**5**)  Supplementary Data 5 Gene ontologies of brain disorder risk genes based on cMAGMA
Genes (99): ACADM, ACTG1, ADCY10, AGRP, AHI1, AP3B2, ARFRP1, ATP6V0B, AXIN2, AXL, CCL7, CCNK, CDH13, CDKN3, CDT1, CHD3, CIART, CITED2, CTSZ, EGF, EIF2A, EPAS1, EPHA4, EPHB1, ETV2, FAM20C, FBXO7, FDX1, FLT3LG, FMOD, FZD3, GNGT1, GRK1, GTPBP1, HMGA2, HNRNPA1L2, HPS6, HS3ST5, HSP90AB1, HTR2A, KBTBD8, KLF1, LARP6, LHX3, LRP12, MAPK14, MARCHF1, MBIP, MED10, MLLT1, MRPL38, MYO3A, NCS1, NEU4, NPBWR2, PCDH10, PDIA6, PINK1, PLCG2, PLEKHA1, POR, PRKCE, PSMF1, PTF1A, PTH1R, PTK2, PTPN14, PUS7, RAC1, REC8, RERE, REST, RFTN2, RITA1, RSPO3, S100A16, SCARB2, SHANK3, SIGLEC10, SLC25A28, SLC37A4, SLC6A6, SOD1, SRF, STAR, SULF1, TACC1, TEKT2, TEX264, TP53, TPT1, TRIM72, TSSK2, USP22, VPS25, WNT4, WNT6, WNT7A, YES1

Column: NIHMS1554664-supplement-Sup_DataSet_5.xlsx-GO_ADHD-Unnamed_51
Caption: top of the list by performing an incremental enrichment analysis (Methods, see Supplementary Data 4–**5**)  Supplementary Data 5 Gene ontologies of brain disorder risk genes based on cMAGMA
Genes (99): ABL1, ACTG1, ADCY3, AKT1, AMIGO2, ANP32E, APEX1, APP, ASCL1, ATG4C, ATOH1, BAX, BIRC7, BMPR1A, BMPR2, CARD11, CAV3, CD207, CDC34, CDK6, CEMIP, CERS2, CLVS2, CNGA1, CNKSR1, CNOT6, COL21A1, CTBP1, DAB2, DAZL, DHX38, EEF2, EGFR, EMILIN1, EP300, EYA1, FEN1, FSCN2, GCM1, HEYL, HMGCL, IGF2, KISS1, LRP8, MCU, MED27, MEI4, MPDZ, MRPL53, MYO3A, NAF1, NDEL1, NETO2, NFATC2, NFE2L2, NFRKB, NODAL, NUDT16, ODF2, OPN1SW, PAIP1, PELO, PER2, PIK3CA, PITPNM2, PLCD3, PLCE1, PMAIP1, PPAT, PRKG2, PSMB2, RAB11FIP3, RAB36, RAP1A, RASL12, RHOBTB3, RNF122, RYR1, S1PR4, SERPINH1, SLBP, SULT1A3, SUMO1, TADA1, TBXT, TFEC, THAP1, TIAM1, TOR1AIP1, UBQLN1, UNC5B, VAX1, VEGFB, VPS18, VPS33A, WNT4, WNT5A, YWHAE, ZBTB7B

Column: NIHMS1554664-supplement-Sup_DataSet_5.xlsx-GO_ADHD-Unnamed_52
Caption: top of the list by performing an incremental enrichment analysis (Methods, see Supplementary Data 4–**5**)  Supplementary Data 5 Gene ontologies of brain disorder risk genes based on cMAGMA
Genes (95): ADCYAP1, ADM, ADNP, AGO1, AKT1, BAIAP2, BAIAP2L2, BMPR1B, BPTF, C1QTNF2, CALM1, CAPNS1, CD300A, CDH11, CDK5RAP2, CECR2, CHRNA10, CITED2, CLN5, CPT2, CRYBA1, CYP1B1, DRD2, DUSP10, DVL1, EGF, ETS2, FOXH1, FSHR, G3BP1, GATA2, GATAD2B, GLRX, GNAI1, GPER1, HES1, HHEX, HNRNPA0, HOXA5, HTR6, IFT74, IHH, IL2, KCNMB2, KLF10, KMT2B, LIPA, MRPL23, MYO5A, NAA11, NCK1, NRF1, ORC6, OST4, P3H1, PITX2, PLA2G6, PLSCR1, POLD4, PPM1N, PRMT7, PSMC5, PSME2, RAB6B, RALB, RANBP1, RASL10A, RHOV, RPS21, S100PBP, SEM1, SERPINF2, SIX3, SKIL, SLC2A1, SLC38A2, SLU7, STATH, TBX20, TELO2, TFDP2, TGFB1, TIMM29, TONSL, TRIM35, TRIOBP, TXNL4B, USP6NL, VHL, VPS18, VPS37B, WLS, ZBTB17, ZBTB7B, ZC3HC1

Column: NIHMS1554664-supplement-Sup_DataSet_5.xlsx-GO_ADHD-Unnamed_53
Caption: top of the list by performing an incremental enrichment analysis (Methods, see Supplementary Data 4–**5**)  Supplementary Data 5 Gene ontologies of brain disorder risk genes based on cMAGMA
Genes (96): ABCA4, ACADM, ACTR2, ADGRL3, ADM2, AHR, ANO6, ARID3A, ATAD5, ATP6V0B, AURKA, BCL2L10, BECN1, BRPF1, CDC20, CDH13, CHUK, CLEC4M, CPEB3, CSF3, CSNK1D, DDB2, DHPS, DMRTA2, DNTTIP1, E2F1, EIF3H, ESR1, FAT4, FBXO7, FGF8, FGG, FOXC2, FOXH1, FOXP1, GART, GRIA1, GSX2, GTF2A1, HAND2, HAUS2, HMGA2, HNRNPD, HPN, IQGAP1, IQSEC1, KALRN, KAT5, KLHL26, KPTN, LGALS9, LIPA, LONP2, MAPK1, MAS1, MCL1, METTL21A, MINDY2, MRPL20, MYO1C, MYO9B, NCALD, NCAN, NIPBL, NODAL, P2RX3, PHAX, PHLDB2, PLD4, PPOX, PSMG2, PTH, RAB2A, RASD2, RCSD1, RMC1, RPL38, RSAD2, RYR2, SAG, SKI, SLC39A5, ST14, STAG1, STAT5B, STK4, TAL1, TCF23, TENT5C, THBS1, TOMM40L, TXNL4A, VPS51, ZC3HC1, ZFYVE9, ZNF593

Column: NIHMS1554664-supplement-Sup_DataSet_5.xlsx-GO_ADHD-Unnamed_54
Caption: top of the list by performing an incremental enrichment analysis (Methods, see Supplementary Data 4–**5**)  Supplementary Data 5 Gene ontologies of brain disorder risk genes based on cMAGMA
Genes (95): ACTR1A, AGTR1, AKT1, ANK2, ANP32E, ARHGAP32, ATP6V1E1, CALM1, CALR, CDH13, CELF1, CELSR2, CHEK2, CITED2, CREB1, CTCF, CTNNB1, CYP27B1, DACT1, DDX17, DLX5, EDEM2, FGA, FMN1, FOXH1, FUBP3, FURIN, GNAZ, GPM6A, HAUS4, HAX1, HIRA, HOXB6, HOXC10, IL13, JTB, KDR, LAT, LEP, LMF1, LRP11, MAD2L2, MAIP1, MIEF1, MMP14, MPP2, MRPL33, MRPS18A, NCOR1, NMD3, NODAL, NOTCH1, NPC1, PEX13, PFKM, PGPEP1, PKD1L1, PKP3, PLCG2, PLS1, PLSCR5, PPIP5K1, PRDM12, PRKD1, PRPF3, PSMA1, PTGES3, PXDN, RAB32, RANGAP1, RASSF2, REL, RER1, RFFL, RNF121, RPS6KB1, RTN4, SACK1D, SERPING1, SLC17A7, SLC1A5, SLC5A6, SLC9A9, SMARCC1, SPRED1, SRP19, SUN2, SUV39H2, TAF6L, TMBIM6, TP53, TUBB4A, VAV2, VTI1A, WNT4

Column: NIHMS1554664-supplement-Sup_DataSet_5.xlsx-GO_ADHD-Unnamed_55
Caption: top of the list by performing an incremental enrichment analysis (Methods, see Supplementary Data 4–**5**)  Supplementary Data 5 Gene ontologies of brain disorder risk genes based on cMAGMA
Genes (95): ADORA2A, ADORA2B, AP1S3, AP2M1, ASTN1, BICD1, BLNK, C1QBP, CAMK2G, CAPN7, CAV3, CBX8, CD247, CDH18, CDK5, CHCHD4, CHMP4A, COL5A1, CPNE1, CTSB, DNAJC15, DNAL4, DUSP2, FGB, FOXN1, FTCD, G3BP1, GABRA4, GADD45A, GAREM1, GFI1B, GGT5, GJA1, GLI1, GPR149, GSDME, H3-3A, HECW2, HGS, HSPD1, ID2, IFITM3, IFT27, INO80C, INPP5D, LHX3, MPV17L2, MUL1, MYOCD, MYSM1, NAA15, NAA38, NEDD1, NKD2, PDGFB, PHB1, PID1, PKDREJ, PLAGL1, PLCD3, POLR2D, PPP3R1, PRIM1, PRKAA1, PSMA3, RAB3A, RAB3D, RBBP8, RUVBL1, SECISBP2, SESN2, SF1, SHH, SLC3A1, SMAD4, SMAD7, SNCA, SNUPN, SOX1, SPCS3, SREK1, STC1, STUB1, SYF2, TGFB2, TNFRSF8, TOX3, TP53, TRIOBP, VAMP8, VAX1, VDR, WDR33, WNT4, ZC3HAV1

Column: NIHMS1554664-supplement-Sup_DataSet_5.xlsx-GO_ADHD-Unnamed_56
Caption: top of the list by performing an incremental enrichment analysis (Methods, see Supplementary Data 4–**5**)  Supplementary Data 5 Gene ontologies of brain disorder risk genes based on cMAGMA
Genes (93): ADRM1, ANO1, AP1S1, ARPC5, ATP6V1E1, CAV2, CDC6, CDKN2A, CSNK1D, DCP2, DLX2, DRD2, DRG1, EOMES, EPHA5, ERBB2, FCGR3A, FNTA, FXYD4, GABRR2, GALR3, GEMIN6, GJB2, GNA12, GRIA2, GRPEL2, GTPBP2, HERC3, HIF1A, HIKESHI, HOXA1, HPGD, HSP90AB1, IL2, IMP4, ING2, ITGB2, LAMA5, LILRA4, LRP5, MAP6, MAPK1, MEN1, MRPL46, MYB, NHERF1, NHLH2, NIN, NPM2, NSL1, OLIG1, PAK1, PBXIP1, PCK1, PHB2, PITX3, PLAGL1, PPP1R3A, PRDM16, PTAFR, PTPN1, PTPN6, RAB3A, RBFOX2, RBL2, RET, RGCC, RHBDL1, RHOB, RREB1, RUVBL2, SDK1, SLC38A4, SLC8A1, SMAD3, SOD1, SPOCK1, SRSF10, STAR, STUB1, TAF10, TFAP4, TGFA, TIMELESS, TIPARP, TMEM79, TP53, TSC1, TTLL1, U2AF1, UBASH3B, USPL1, ZNF830

Column: NIHMS1554664-supplement-Sup_DataSet_5.xlsx-GO_ADHD-Unnamed_57
Caption: top of the list by performing an incremental enrichment analysis (Methods, see Supplementary Data 4–**5**)  Supplementary Data 5 Gene ontologies of brain disorder risk genes based on cMAGMA
Genes (92): ABL1, ADAR, ADCY4, AGL, AKT1, APC, ARFIP1, BMERB1, CAV1, CBL, CD109, CDC23, CDHR1, CEP131, CGN, CITED2, CRK, CTNNB1, CTSH, EBF3, EIF5, EP400, EXOC4, FBXO31, FOXO3, GGT1, GJA1, GLI3, GLP1R, GLRA1, GRB7, GUCY2D, H2AZ1, HECA, HEYL, HMGA2, ING2, ITGA5, LRP1, LRPAP1, LYN, MATN3, MAX, MCRS1, MLC1, MRPL12, MTHFD1, NAA16, NEFH, NEK6, NFKBIA, NLRC4, NOLC1, NRIP1, NUDT1, OPRM1, OSBPL11, P2RY1, PADI4, PAK1, PDCD6, PIK3CD, PLPP4, POLR1E, POU3F2, PRDX3, PSME3, PTGES, PTPN14, PYCARD, RNF185, RTEL1, SCN5A, SENP2, SLC25A32, SLC25A4, SLC38A6, SOX6, SRSF12, SUPT5H, TDRD5, TNKS, TNR, TYRP1, USP25, USP30, VEGFB, VEGFC, WDTC1, WNT1, ZFPM2, ZNHIT1

Column: NIHMS1554664-supplement-Sup_DataSet_5.xlsx-GO_ADHD-Unnamed_58
Caption: top of the list by performing an incremental enrichment analysis (Methods, see Supplementary Data 4–**5**)  Supplementary Data 5 Gene ontologies of brain disorder risk genes based on cMAGMA
Genes (87): A2M, AKAP12, APP, ARHGAP5, BCL2, BECN1, BRK1, CAMK4, CBX1, CCR6, CD40, CDC42EP2, CDH9, CDK4, CITED2, CKAP5, CSF2, CTR9, CTSH, EFHC1, EIF3L, EMILIN2, EOMES, ESAM, ESPL1, FBXO15, FEZF2, FOXO1, FZD5, GBX2, GEMIN6, GJB2, GSPT1, GYG1, HDAC1, HTRA1, IL19, JAG2, KAT5, KCNMB1, LGALS9, LHX3, MAPK14, MARCHF1, MMP9, MPV17L, MTERF3, MYH9, MYSM1, NCKIPSD, NLRP1, NRP1, OXTR, P2RY6, PARP1, PDE6A, PLK4, PTK7, PTPN6, RAB38, RASGRP1, RBPJ, RHEB, RHOBTB3, RIPK2, RNF6, RPS26, S100A1, SATB2, SH3GL2, SIN3A, SLC13A5, SLC24A3, SMARCD2, SMC3, SNW1, SS18L1, STOML2, TBC1D14, TBXT, TIMM8B, TRAPPC9, TWIST1, U2AF1L4, UBQLN1, USF1, WBP4

Column: NIHMS1554664-supplement-Sup_DataSet_5.xlsx-GO_ADHD-Unnamed_59
Caption: top of the list by performing an incremental enrichment analysis (Methods, see Supplementary Data 4–**5**)  Supplementary Data 5 Gene ontologies of brain disorder risk genes based on cMAGMA
Genes (86): ADAR, AKT1, ANKRD1, APEX1, ARPC1A, ATG14, ATP8A2, AUTS2, BTG2, CDC34, CDK2, CER1, CHD3, CHRM3, CITED2, COG5, CTNNB1, DGKI, DLX4, DNM1, DVL1, ECPAS, EFNA1, ENAM, GAS6, GDNF, HNF4A, IFT27, ING2, JUNB, KIRREL3, KPNB1, LAMTOR1, LAMTOR5, MAGOH, MAPK1, MC4R, MCL1, MCRS1, MICU2, MOB4, MTOR, MYT1L, NPHP1, NPPA, NUDT5, ONECUT2, PDE4D, PINK1, PLAT, POLDIP3, PPARD, PRKCA, PSME1, PTEN, RAB22A, RAC2, RBL2, RHAG, RNASEL, RPL10A, RUVBL1, SCN8A, SENP2, SIN3A, SKP2, SLC16A3, SLIT3, SMARCD2, SRF, SRP54, STAR, STK3, TADA2B, TARDBP, TBX20, TMED3, TRIB3, UBXN1, UCHL5, USP15, UTP4, WNT4, ZFP42, ZIC1, ZNF704

Column: NIHMS1554664-supplement-Sup_DataSet_5.xlsx-GO_ADHD-Unnamed_60
Caption: top of the list by performing an incremental enrichment analysis (Methods, see Supplementary Data 4–**5**)  Supplementary Data 5 Gene ontologies of brain disorder risk genes based on cMAGMA
Genes (88): ACP4, AKT1, ATP5F1C, ATXN2, BMP7, BPIFA1, BRK1, BSG, CAPN3, CAPN9, CHN1, CLASP2, CTNNB1, CWC22, CX3CR1, DDX5, DENND4C, DISC1, DYRK1A, FBXO7, GATA2, GATA3, GML, GOLGA2, GTF2A1, GTPBP4, HAUS6, HDAC5, HEATR3, HES5, HEY1, HIF1A, HM13, HOXB5, HSPA8, IGF2, ITGB1, KLHL22, KLHL32, LDLRAD4, LHB, LMNA, MATN2, MRAS, MTA2, MTMR9, NAA20, NFKBIA, NPR3, NUDT4, PCK2, PDE6B, PELO, PEX13, PITX2, PLD4, PROS1, PSMB7, PTK2, RNF217, RNPS1, ROBO2, RPL3, RPS3, RXFP2, S100A8, SDR16C5, SELENOK, SETD2, SLC2A1, SLU7, SMAD3, SMAP1, SNAI1, SOX17, SPOP, STRN, SYVN1, TAF4B, THEM4, TRRAP, USP30, VEGFA, VTI1A, WDR24, WNT1, ZEB2, ZFPM2

Column: NIHMS1554664-supplement-Sup_DataSet_5.xlsx-GO_ADHD-Unnamed_61
Caption: top of the list by performing an incremental enrichment analysis (Methods, see Supplementary Data 4–**5**)  Supplementary Data 5 Gene ontologies of brain disorder risk genes based on cMAGMA
Genes (86): AP1B1, ARFRP1, ATF4, ATP5MG, AUTS2, BCAN, C10orf90, CALCOCO2, CCL2, CDH23, CDH8, CDKN1A, CDX2, CECR2, CEP78, CGB3, CIP2A, CITED2, CNOT9, COG1, COL3A1, COX6B2, DAB2, DISC1, DLL1, EIF3D, FDX1, FOLR1, FOXO1, GNAT2, HDAC2, HDAC5, HIP1, HOXB3, ID4, INO80E, IP6K1, KLHL35, KNG1, LEO1, LGR4, LSM6, MAN2A1, MAP1LC3A, MAP6D1, MCM4, MCOLN2, MPC2, MSL2, NFATC4, NFIC, NOP53, NSD1, PARP1, PBX3, PDGFRB, PEX19, PGM2, PRKCD, PROX1, PSIP1, PTK2, RPS29, SDC2, SEC11A, SEPTIN4, SERPINA3, SIK3, SIRT1, SLC34A3, SMU1, SOS1, SOX6, SRF, STOX2, TAPT1, TBL1XR1, TRIP11, TUBB1, U2AF1, UNC13A, USP37, XPOT, YIF1B, YWHAZ, ZP3

Column: NIHMS1554664-supplement-Sup_DataSet_5.xlsx-GO_ADHD-Unnamed_62
Caption: top of the list by performing an incremental enrichment analysis (Methods, see Supplementary Data 4–**5**)  Supplementary Data 5 Gene ontologies of brain disorder risk genes based on cMAGMA
Genes (87): ABCA1, ABR, ADCY3, AFG3L2, ANO3, AP1G1, ATP5PD, ATP6V1B1, ATP6V1G1, BACC1, BBS1, CARD8, CCKAR, CCNE1, CDC37, CDH12, CEP120, CHTOP, COA7, CTNNB1, CUX2, DDX39A, E2F7, EFNB3, EGFR, EIF2AK4, EPHA4, FBXO4, FES, FGF8, FGF9, HAPLN2, HNF4A, HOXA10, HOXB1, HRAS, IFT52, IMPACT, JAK2, KIF14, KLF10, KLKB1, LMAN2, LOX, MITD1, MTG2, MTNR1B, NCOR2, NFKB1, NHLRC2, NRTN, ONECUT1, PATL1, PLA2G6, PLCB1, POM121, PRKD1, PTF1A, RAC2, RIOX2, RPL41, RPS3, RUVBL1, SCLT1, SHH, SLC25A38, SLU7, SMAD3, SMAD7, SOX4, SPECC1L, STK39, SYT4, TAB1, TANK, TBXT, TNRC6B, TSSK3, TUBD1, UBE3A, UGP2, URB1, VEGFA, VWF, YWHAB, ZBTB7B, ZNF521

Column: NIHMS1554664-supplement-Sup_DataSet_5.xlsx-GO_ADHD-Unnamed_63
Caption: top of the list by performing an incremental enrichment analysis (Methods, see Supplementary Data 4–**5**)  Supplementary Data 5 Gene ontologies of brain disorder risk genes based on cMAGMA
Genes (83): ACTR2, ALKBH1, ANXA1, ARL6IP5, ASIC3, ASPSCR1, ATP8A2, AXIN1, BCL2, BCL2L13, BMP7, BPTF, CASQ2, CDC37L1, CDK6, CHCHD4, CHI3L1, CTNNB1, DMAP1, EEF1A2, EEF1E1, ELF1, GALR2, HAUS1, HIF1A, HNRNPK, HPN, HSPA9, HTRA3, HYOU1, INHBA, KIF3B, LARP1, LETM1, MED21, MFF, MRGPRX2, MYOD1, NAGLU, NECTIN1, NKX6-1, NOS3, NOTUM, NPAS2, NPC1, NR2F2, NUAK2, OLIG2, OPRD1, PCDH1, PEX14, PLCH1, PPARGC1A, PPP1CA, PSMB6, RAB35, RAB4A, RASD1, ROBO1, RPS28, RUVBL1, SACK1A, SERPINA1, SERPINE2, SF1, SHH, SMO, SNF8, SPARC, SPINT1, SUPT20H, TAL1, TEPSIN, TOMM20L, TRIOBP, U2AF1L4, USP20, VANGL2, VDR, YES1, ZC3H13, ZFYVE9, ZNF830

Column: NIHMS1554664-supplement-Sup_DataSet_5.xlsx-GO_ADHD-Unnamed_64
Caption: top of the list by performing an incremental enrichment analysis (Methods, see Supplementary Data 4–**5**)  Supplementary Data 5 Gene ontologies of brain disorder risk genes based on cMAGMA
Genes (82): AKT1, ARC, ARFRP1, ATP13A2, ATP5ME, CASP2, CD81, CDK5R1, CFL1, CHD4, CREB3L1, CTSV, DNAJC6, DVL1, EGR1, EMX2, FBXO8, FGF1, FLT1, FXYD7, GNA13, HTR1B, IFT38, IGF1R, IGF2, ILK, INPP5J, JUN, KIDINS220, LDLR, LRP1, MAGOH, MORF4L1, NHERF1, NIPBL, NMT1, NPTN, NUP98, ONECUT1, PCNT, PDGFD, PINK1, PMPCB, POSTN, PPM1F, PPP1R3B, PRELID1, PSMA5, RAB37, RAB5C, RAB8A, RBBP4, RBPMS, RELA, RIOK3, RMND5A, RREB1, RXRA, SELENBP1, SEPTIN3, SESN2, SHC3, SIN3A, SLC43A1, SMAD3, SMAD5, SNRK, SNRPD1, SNX3, SRSF5, STOML2, STUB1, TADA2B, TAF7, TEK, TOR1AIP2, TOR4A, TTC8, UQCC1, USP39, VPS33B, WNT1

Column: NIHMS1554664-supplement-Sup_DataSet_5.xlsx-GO_ADHD-Unnamed_65
Caption: top of the list by performing an incremental enrichment analysis (Methods, see Supplementary Data 4–**5**)  Supplementary Data 5 Gene ontologies of brain disorder risk genes based on cMAGMA
Genes (78): AKT1, AP3B2, APC, APOE, ARRB1, ATP6V1C2, ATXN2, AXIN1, BCL6, BMP4, CAPN11, CASP2, CDH2, CDX2, CHST11, CLSTN2, CNOT1, COG7, COL4A2, CRK, DUSP11, ELOB, ELOC, EPOR, F2RL2, F5, FOXC2, FXYD6-FXYD2, FZD1, GATA2, GOLGB1, GRIN1, GTF2H1, GTPBP4, HBEGF, IFT20, IGSF21, LDB2, LEP, MAPK3, MAPT, MICU2, MRAP2, MTG2, NAA38, NCK1, NIPBL, PDGFB, PDGFRB, PIK3CA, PLCD1, PRKCD, PTPRJ, RASL12, RFX4, RND2, RPA3, S100A13, SELPLG, SF1, SLC25A33, SLC2A4RG, SLC7A11, SLN, SMARCC1, SNUPN, SOX7, SPINT2, TADA1, TARDBP, TBC1D5, TLX3, TMEM67, TNFSF11, VPS11, VRK1, XBP1, YWHAG

Column: NIHMS1554664-supplement-Sup_DataSet_5.xlsx-GO_ADHD-Unnamed_66
Caption: top of the list by performing an incremental enrichment analysis (Methods, see Supplementary Data 4–**5**)  Supplementary Data 5 Gene ontologies of brain disorder risk genes based on cMAGMA
Genes (78): ADCY3, BLOC1S2, BMP2, BPTF, CAMKV, CDC42EP5, CDK5R2, CENPS, CHD4, CLINT1, CLP1, CNN3, COA6, CTCFL, CTNNB1, DACT1, E2F3, EEF1A2, EEF2K, EHD4, EPHA7, EPM2AIP1, EZH2, FAT3, FBXO32, FLT3, FXYD1, GUCA1C, HCLS1, HMX3, HRH1, LAMC1, MMP15, MYH9, NPHP3, ORM2, OTX2, PFN1, PHOX2B, PINK1, PLA2G4F, PLK1, POM121L12, PPARG, PRKCA, PRMT1, PSMA8, PTK2B, PTPN11, RAB31, RAB34, RALB, RBPJ, RGMB, RNF40, RUVBL2, SERPINF2, SIRT7, SLBP, SLC16A1, SLC26A9, SNRPB2, SNX3, SOX11, SPG11, TBC1D5, TBX20, TFR2, TINAG, TOMM20, TRIAP1, USP39, VPS28, WDR48, WDTC1, WFIKKN2, ZFPM2, ZNF385B

Column: NIHMS1554664-supplement-Sup_DataSet_5.xlsx-GO_ADHD-Unnamed_67
Caption: top of the list by performing an incremental enrichment analysis (Methods, see Supplementary Data 4–**5**)  Supplementary Data 5 Gene ontologies of brain disorder risk genes based on cMAGMA
Genes (79): AQP8, ATF7IP, ATOH1, BCL2, BLOC1S6, BORCS6, BRSK2, CD300LG, CD36, CDC25B, CDK5, CDK5RAP1, CUL2, CX3CR1, DCAF1, DTYMK, E2F8, EIF6, EP400, EPHB3, EPHX2, ERBB4, FOXH1, FRS2, GLI3, GPN3, GPR37L1, GPR84, HAVCR1, JUN, KAT2A, KPTN, KRT1, LAPTM4B, LRRK2, MAP2K1, MKKS, MTOR, NCF1, NDRG4, NKX3-2, NR3C1, NSG1, ORM1, PHLDA2, PIN1, PLCG2, PSMG3, PTPN2, RAB13, RAB5A, RAC1, RASGRP4, RBX1, RET, RFX4, RHOV, RPL38, RREB1, RRP8, RUVBL1, RUVBL2, SENP7, SF3B5, SLC7A7, SLU7, SMAD2, SOX11, STAT1, THBS1, TRIM63, TRPC3, TUBA1A, TWIST1, UCP3, VRK1, WNT5A, YWHAB, ZNF385A
